Gene lists read by software from the paper's tables and supplementary files (Rummagene). Names were converted to human gene symbols, whatever the organism studied; row order is not kept.

Genes (26): BPTF, CADPS, CAPN3, CASP7, HMGN1, LHFPL2, LRP1B, MAGI2, MAIP1, MYO10, NBAS, NEDD4L, NTM, PKP4, PTPRT, PXDN, RBM24, RSRC1, SDK1, SLC38A10, SLC8A1, SNX16, SRPK2, ST18, TXNL4B, VWC2L
Column: 13568_2025_Article_1969.nxml-Table_1-Nearest_Gene

Genes (42): ABT1, ACTG1, ALDH1A1, AP1G1, ATP11B, ATXN1, BPTF, BRWD1, CASP7, COL25A1, CTSC, FEZF2, ISL1, KCNN2, KCTD16, LHFPL2, LRP1B, MAGI2, MFHAS1, MITF, MLF1, MYO10, NBAS, NEDD4L, NKAIN3, NRG3, NRSN1, NTM, PMP2, POU4F1, PRKACB, RB1CC1, RHOA, SDK1, SLC8A1, SRPK2, SRSF6, TPO, TYW5, UPP2, VPS39, VWC2L
Column: 13568_2025_Article_1969.nxml-Table_1-ALL_genes; 13568_2025_Article_1969.nxml-Table_1-PoPS_gene

Genes (17): BRWD1, BTN2A1, BTN2A2, BTN3A2, BTN3A3, GET1, GFM1, H2BC12, H2BC5, H4C8, HMGN1, HMGN4, LCA5L, PSMG1, PUS7, RSRC1, TRIM38
Column: 13568_2025_Article_1969.nxml-Table_2-probeID; 13568_2025_Article_1969.nxml-Table_2-Gene

Paper: PMC12572420
